Gene lists read by software from the paper's tables and supplementary files (Rummagene). Names were converted to human gene symbols, whatever the organism studied; row order is not kept.

Genes (279): A1BG, AACS, ACOX1, ADM, AMIGO2, ANAPC1, ANKRD33B, ANKRD37, ANOS1, APEX1, ARC, ARHGAP29, ARL4D, ARRDC3, ATP6V0C, B4GALT6, BASP1, BBC3, BBX, BDNF, BRPF1, BRPF3, C1QL1, C3orf80, CACNB1, CCT2, CD59, CELF3, CENPF, CEP170, CEP57, CHGA, CHGB, CHPF, CHSY1, CIAPIN1, CITED2, CITED4, CKS2, CLK4, CNKSR1, CNN3, CNTD1, COPS6, CORO1A, COX5A, CRACDL, CRHBP, DCLK2, DNAJC5G, DNM1, DOCK2, DPP8, DST, DSTYK, DTX4, DUSP2, DUSP4, DUSP6, DYRK2, DYRK3, EDN1, EGR1, EGR2, EGR4, ELAPOR1, ELF2, EPM2AIP1, ETS2, ETV5, EVA1C, FADS1, FAM131A, FAM168B, FAM181B, FEZF2, FGF2, FHL2, FLT3LG, FOSB, FOXF1, FSD1, FSTL1, FUT1, GBP1, GCC1, GJD2, GOLM2, GP6, GPI, GPR19, GPR3, H2AZ2, HCRTR2, HELZ2, HES1, HLA-E, HS3ST2, HTR1B, HYAL3, IER5, IFRD1, INKA2, ISG20, ITPKB, KAT6A, KCNE4, KCNF1, KCNIP3, KCNK1, KCTD18, KCTD21, KIAA0040, KLHL36, LAMB3, LBH, LBR, LDLR, LGR4, LRIG1, LYVE1, MACF1, MAP4K5, MAPKAPK2, MARF1, MATN2, MCCC2, MCM6, MCRS1, MDN1, MED17, METRN, MICAL2, MIEF2, MIF4GD, MPZL2, MS4A8, MSC, MT-ND1, MTNAP1, MUS81, MX1, MYBL1, MYLIP, MYO1G, NAB2, NACC2, NAV1, NIBAN2, NIPAL1, NKTR, NPAS4, NPTX2, NR4A1, NR4A2, NR4A3, NTMT1, NUCLEOLIN, OPHN1, OVGP1, PATJ, PCSK1, PCSK2, PDP1, PDYN, PFKP, PHYHIPL, PLAT, PLEKHA4, PLK4, PLPPR4, PLSCR4, PMP22, PODXL, POT1, PPAT, PPP1R3B, PRKAB2, PRMT6, PSMC5, PTPRN, PXN, RAB15, RAF1, RASA3, RBM24, RBMS2, RFX3, RGS2, RGS4, RHO, RIT1, RNF112, RNF43, RUNDC1, S1PR3, SAMD8, SCG2, SEC22C, SEMA3F, SERPINB1, SERPINF1, SHC1, SHROOM3, SLC25A25, SLC35F3, SMG6, SMURF2, SNAP25, SOX4, SP110, SP140L, SPRY2, SPRY4, SPTY2D1, SRSF6, SSBP2, SST, STMN1, STRADA, STRN4, STX1B, SUDS3, SUPT20H, SYNDIG1, SYNGR3, SYNM, SYNPO2, SYT1, SYT5, TAC1, TAF1, TAMALIN, TAP1, TBC1D2B, TENT5A, TGIF1, TIMM50, TLE4, TMEFF2, TMEM151B, TMEM160, TMEM178A, TMEM179, TMEM198, TMEM200C, TMEM231, TMPRSS3, TNFRSF10B, TNIP2, TRIM3, TRMT10C, TSPO, TUBB2B, TUBB6, TXNDC12, U2AF2, UBR5, USP30, UTP4, VPS39, VWF, WDFY3, WDR33, ZFAND5, ZNF136, ZNF154, ZNF160, ZNF184, ZNF254, ZNF329, ZNF367, ZNF385B, ZNF652, ZNF664, ZNF680, ZNF736, ZNF784, ZNF799
Column: 41398_2026_3977_MOESM8_ESM.xlsx-Input_Genes-gene_name

Genes (101): ANKRD33B, ANKRD37, ARL4D, ARRDC3, BBX, C1QL1, C3orf80, CELF3, CKS2, CLK4, CNN3, CNTD1, CRACDL, DCLK2, DNAJC5G, DPP8, DSTYK, DYRK3, ELAPOR1, EPM2AIP1, ETV5, EVA1C, FAM131A, FAM168B, FAM181B, FEZF2, FSD1, GOLM2, GPR19, GPR3, IER5, IFRD1, INKA2, KCTD18, KCTD21, KIAA0040, KLHL36, LBH, MACF1, MAP4K5, MARF1, MATN2, MDN1, METRN, MICAL2, MIEF2, MIF4GD, MPZL2, MS4A8, MSC, MTNAP1, MYO1G, NACC2, NAV1, NIBAN2, NKTR, NPTX2, NTMT1, PHYHIPL, PLSCR4, PODXL, PPP1R3B, PTPRN, RBM24, RBMS2, RFX3, RUNDC1, SEMA3F, SERPINF1, SHROOM3, SLC25A25, SLC35F3, SP140L, SPRY4, SPTY2D1, SSBP2, STRN4, SYNDIG1, SYNGR3, SYNM, SYNPO2, TAMALIN, TBC1D2B, TENT5A, TMEFF2, TMEM151B, TMEM160, TMEM178A, TMEM179, TMEM198, TMEM200C, TMEM231, TMPRSS3, TXNDC12, UBR5, WDFY3, ZFAND5, ZNF367, ZNF385B, ZNF652, ZNF784
Column: 41398_2026_3977_MOESM8_ESM.xlsx-Genes_Not_Found-Not_found

Paper: PMC13338397
